Gene lists read by software from the paper's tables and supplementary files (Rummagene). Names were converted to human gene symbols, whatever the organism studied; row order is not kept.

Genes (57): ABCG2, ALDH2, AMH, BCL2L11, CD34, CD40, CDH11, CDX2, COMT, DIABLO, DKK1, EGR1, ERBB2, ERBB4, FAN1, FHIT, GNAS, HOXB13, HSPA1A, HSPH1, ICAM1, LIG4, LOX, LPAR1, MMP2, MSH2, MST1R, NDUFAF3, NOG, NRG1, NTRK2, NUDT1, OPCML, PARVA, PDGFRA, PGR, PRDM2, PTGS2, PTPN13, PTPRG, RAPGEFL1, RBFOX1, RBP1, RHOA, RICTOR, RORA, S100A6, SETD6, SMO, SNAI2, SOX2, TCF4, TLR4, WNT2, WNT3A, WT1, XRCC3
Column: IJC-157-788-s004.xlsx-Direct-Unnamed_0

Genes (796): AADAT, AARD, AASDHPPT, AASS, ABCB5, ABCC8, ABCC9, ABHD5, ABHD8, ABTB2, ACBD4, ACP2, ACSF2, ACSL1, ADAMTS16, ADAMTS19, ADARB2, ADCY8, ADCY9, ADCYAP1, ADGRL3, ADRA1A, AGPAT5, AHCYL1, AKAP19, ALDH1A2, ANK3, ANKAR, ANKH, ANKHD1-EIF4EBP3, ANO3, AP3M2, APCDD1L, ARHGAP22, ARHGAP24, ARHGEF26, ARID3B, ASB18, ASCC2, ASCC3, ASCL1, ASCL2, ASH2L, ASIC2, ASNSD1, ASTN1, ASXL2, ASXL3, ATP5MC2, ATP5MC3, AVPR1A, B4GALNT2, BAALC, BAIAP2L1, BARHL1, BARHL2, BARX1, BASP1, BCAR3, BDNF, BHLHE22, BMF, BNC1, BNC2, BRINP1, BRINP2, BRINP3, BSX, BTBD3, BTC, C11orf58, C11orf87, C17orf107, C18orf54, C2CD4A, C2orf15, C6orf141, CA10, CA4, CABLES1, CACNA1D, CACNA1E, CACNA2D3, CACNB2, CADM2, CAMKMT, CASR, CAVIN3, CBLN4, CCDC169, CCDC63, CCSER1, CDH15, CDH20, CDH6, CDIN1, CDK14, CDK5R1, CDK5R2, CDKL2, CEACAM21, CENPF, CEP15, CEP43, CEP57L1, CFAP100, CFAP221, CFAP65, CH25H, CHAD, CHCHD4, CHMP4C, CHRNB1, CHRNE, CHST9, CIDEB, CITED2, CLDN11, CLEC14A, CLK3, CLVS2, CMAS, CNKSR3, CNTN1, CNTN4, CNTN5, CNTNAP2, COA5, COL11A2, COL4A1, COL4A3, COL4A4, CPQ, CRISPLD1, CRYAA, CRYZL1, CSMD1, CSMD3, CSRP1, CWH43, CXCL14, CXXC4, CYP26A1, CYP7B1, DBNDD2, DBX1, DBX2, DCC, DDX28, DDX31, DDX56, DDX60, DDX60L, DECR1, DEFB112, DHH, DHRS4L2, DIO3, DIPK2A, DIXDC1, DLG2, DLX5, DMRTA2, DNAH9, DNAJC6, DONSON, DPH6, DPP6, DR1, DRC8, DRGX, DSC3, DTYMK, DYNAP, DYNLT5, E2F7, EBF2, EDNRB, EFCAB12, EFEMP1, EFR3A, EID3, EIF4EBP3, EIPR1, ELAVL2, ELAVL4, EN1, EOMES, EPHA5, EPHA6, EPHA7, EPHX3, EPS8, ERBIN, ERCC6, ERCC8, ERICH3, ERVMER34-1, ESRP2, ESRRG, EVX1, FAAP100, FABP3, FAF1, FAM162B, FAM184B, FAM76A, FAM91A1, FAT1, FBLN5, FBXL18, FBXO39, FCHO2, FER, FGF11, FJX1, FLOT1, FLRT2, FLYWCH2, FNDC3A, FOXA1, FOXB2, FOXC1, FOXD1, FOXF2, FOXQ1, FREM2, FREM3, FSCN2, FSTL5, FZD10, G3BP2, GABRA2, GABRA4, GABRA5, GABRB3, GABRG2, GABRG3, GALNT16, GALNT17, GALNT9, GAREM1, GAS7, GATM, GDF10, GFM1, GLI3, GLIPR1L2, GNA13, GNG13, GOLIM4, GOPC, GPAT3, GPC6, GPM6A, GPR137C, GPR149, GPR158, GPR160, GPR21, GPR83, GPX5, GRIA2, GRID2, GRIK1, GRIK2, GRIN2C, GRM1, GRM7, GSX2, GTF2H4, GTF3C4, GUCY1A1, GUCY1B1, H2BC17, HAND2, HAPLN4, HAS3, HCN1, HES5, HHEX, HIKESHI, HINT2, HMX2, HMX3, HNRNPAB, HOXA7, HOXA9, HOXB8, HOXC12, HOXC13, HOXC4, HOXC6, HOXC8, HOXD10, HOXD11, HOXD9, HPDL, HPS4, HS3ST4, HSF4, HSPA1L, HSPA9, HSPE1, HSPE1-MOB4, HTR1B, HTR1D, HTR1E, ICAM4, ID4, IGSF22, ING5, INTU, IQCK, IRX1, ISLR2, ITGA8, ITPRID2, IVD, JKAMP, JMJD6, JMY, KANK1, KBTBD3, KCNJ8, KCNK13, KCNK2, KCNV1, KIAA1217, KIF26B, KLF10, KLHL14, KLHL21, KPNA2, KRCC1, L3HYPDH, L3MBTL4, LAD1, LAIR1, LAYN, LBX2, LGR5, LHX8, LIAT1, LIME1, LIN7A, LINGO2, LLPH, LMCD1, LMX1A, LOC102724594, LOC728392, LRFN5, LRP1B, LRRC38, LRRC49, LRRCC1, LRRIQ1, LRRN1, LSAMP, LSR, LTB4R2, LUZP1, LUZP2, LVRN, LXN, LY75, LY75-CD302, LYPD1, LYPD6, MACROD2, MACROH2A1, MAD2L1BP, MAEA, MAFG, MAGI3, MAL, MAP1B, MAP2, MARCHF1, MARCHF11, MARCHF4, MARCKS, MARCO, MARK3, MARVELD2, MAST1, MBLAC2, MDGA2, ME1, ME3, MED13L, MEF2D, MEGF10, MEI4, MEIS1, MEIS2, MEOX2, METTL23, MGAT1, MICU3, MIPOL1, MMP16, MPC1, MPPED2, MRPL18, MRPL34, MRPL57, MSANTD4, MSX2, MTARC2, MTMR3, MTMR7, MTSS2, MYH14, MYO10, MYO19, MYO1C, MYO3A, MYOD1, NAA20, NAALAD2, NADK2, NALCN, NANP, NAV3, NBEA, NCAM2, NCAPD3, NCBP1, NCBP2, NCBP2AS2, NDUFA6, NDUFAF2, NEDD4L, NEFL, NEGR1, NEIL1, NELFA, NEUROD1, NFATC2, NFE2L2, NFIX, NFYC, NID1, NKAIN3, NKX2-2, NKX2-5, NLGN1, NLRP1, NLRP14, NMNAT3, NOL4, NOL7, NOP14, NOVA1, NPAS2, NPNT, NPTX2, NPVF, NR1H3, NR2E1, NRG3, NRXN1, NRXN3, NUBP2, NUFIP2, NXPH1, NXPH4, OLFM4, ONECUT1, ONECUT2, OR2B2, OR6S1, ORC5, OSR2, OTP, OTX1, OTX2, OXCT1, OXGR1, P3R3URF-PIK3R3, PALM2AKAP2, PAPSS2, PARD3, PASK, PAXIP1, PBX3, PCDH17, PCDH20, PCDH9, PCDHA1, PCDHA10, PCDHA11, PCDHA12, PCDHA13, PCDHA2, PCDHA3, PCDHA4, PCDHA5, PCDHA6, PCDHA7, PCDHA8, PCDHA9, PCDHAC2, PCDHGA10, PCDHGA11, PCDHGA12, PCDHGA5, PCDHGA6, PCDHGA7, PCDHGA8, PCDHGA9, PCDHGB1, PCDHGB2, PCDHGB3, PCDHGB4, PCDHGB5, PCDHGB6, PCDHGB7, PCSK1, PDE1C, PDE4A, PDE4D, PDE7A, PDE8A, PDK4, PDP1, PDPK1, PENK, PES1, PEX5, PEX5L, PGLYRP1, PHACTR2, PHF13, PHOX2B, PHTF1, PHYHIPL, PIGW, PIK3R3, PKM, PKNOX1, PLA2G7, PLAAT1, PLEKHJ1, PLIN5, PLPP4, PLPPR1, PLPPR4, PLSCR1, PLXNC1, POLI, POU3F3, POU4F3, PPFIA4, PPP1R3C, PPP1R7, PPP1R9A, PPP2R2A, PRAC1, PRAC2, PRDM13, PREX2, PRKCZ, PRKG1, PRKG2, PRR15, PRR16, PRR20E, PRUNE2, PSMG1, PSTPIP2, PTCHD4, PTER, PTGFR, PTPRN, PTPRN2, PTX3, PYDC1, PYGO1, RAB3C, RAB3GAP2, RAB5B, RABGAP1, RAD17, RAX, RBM14, RBM14-RBM4, RDH10, REC8, RFX6, RGS2, RHBG, RHOBTB1, RHOJ, RIBC2, RIMS1, RIN1, RING1, RNF220, RNLS, RO60, ROBO3, ROR1, RRP15, RSPO2, RSPO4, RTN1, RWDD1, RXRB, S100A5, S100A7, SCAND3, SDR42E1, SELENOK, SELENON, SELENOP, SEMA3C, SEMA3D, SEMA3E, SEPTIN8, SERPINE2, SF3A2, SFSWAP, SGIP1, SGMS2, SHOX2, SIM1, SIPA1L3, SIRT5, SIX4, SKA3, SLAIN1, SLC10A4, SLC13A5, SLC25A48, SLC33A2, SLC4A7, SLC5A7, SLC6A1, SLC6A15, SLC6A3, SLC6A4, SLC7A2, SLC9B2, SLITRK1, SLITRK3, SLITRK5, SMC1B, SMPDL3A, SNTG1, SNX19, SNX8, SOX17, SOX6, SOX9, SPAG1, SPAG8, SPART, SPATA16, SPATS1, SPHKAP, SPRY2, SPSB3, SRRM1, SSTR1, ST6GALNAC3, STAC, STARD13, STEAP2, STUM, SUOX, SVEP1, SYBU, TAC1, TAF7, TBCA, TBX18, TCERG1, TCF12, TCN2, TCP1, TCTA, TENT5A, TFAP2A, TFAP2B, TFAP2C, TFAP2D, THAP10, THAP7, THUMPD3, TIGD7, TLNRD1, TLX3, TMEM131, TMEM132C, TMEM200C, TMEM229A, TMEM260, TMEM43, TMEM51, TMPRSS2, TMTC1, TNFSF11, TNFSF4, TNPO1, TNRC18, TOM1L1, TRAM1L1, TRIM27, TRIM31, TRIM37, TRIM39, TRIM47, TRIM58, TRIM72, TRIM8, TRIM9, TRIOBP, TRIQK, TRPC6, TSC22D1, TSGA10, TSPAN19, TSSC4, TSTD2, TTLL6, TTPA, TXNDC16, TXNRD1, UBE2T, UCHL5, UCK2, UCP1, UNC50, UNC5D, UNC80, USP13, USP3, USP6, VAPA, VARS2, VAX1, VGLL2, VMO1, VPS13C, VPS16, VSTM2A, WARS2, WDR17, WDR86, WDR87, WDTC1, WEE1, WNK4, WRAP73, WSCD2, XAF1, YJU2B, YTHDF3, ZBTB25, ZC3HAV1, ZDHHC22, ZFP30, ZFPM2, ZFYVE21, ZIC1, ZIC2, ZIC4, ZIC5, ZNF112, ZNF135, ZNF154, ZNF155, ZNF214, ZNF229, ZNF232, ZNF248, ZNF256, ZNF324, ZNF35, ZNF454, ZNF462, ZNF502, ZNF572, ZNF585B, ZNF616, ZNF660, ZNF667, ZNF75A, ZNF784, ZNF804B, ZNF841, ZSCAN1, ZWINT
Column: IJC-157-788-s004.xlsx-Indirect-Unnamed_0

Genes (330): ABCC3, ABRAXAS1, ACTR3, ACVR2A, ADAMTS8, AFAP1, AIFM1, AIMP2, AKT1, ALK, ANGPT2, ANXA2, AOPEP, APC, APEX1, AR, ARAF, AREG, AREL1, ARHGDIB, ARID1A, ARNT, ASS1, ASTE1, ATM, AURKA, AXIN1, AXIN2, BARD1, BLM, BMP6, BMPR1A, BRAF, BRCA1, BRCA2, BRIP1, C11orf65, CA9, CACNA1G, CARS2, CASP1, CASP10, CASP9, CAST, CBS, CCDC186, CCL2, CCND1, CD24, CD274, CD8A, CDH1, CDH11, CDH13, CDK2, CDK4, CDKN2A, CDKN2B, CDX2, CEACAM5, CFLAR, CHEK1, CHEK2, CLDN23, COMT, CORO1C, CRYBG2, CTAG1B, CTLA4, CTNNB1, CTSB, CYP17A1, CYP1A1, CYP3A4, DDIT3, DICER1, DKK1, DMBT1, DMTF1, E2F1, E2F2, EFCAB10, EGF, EGFR, EIF2B2, EIF5A, ELAVL1, EPCAM, EPM2AIP1, ERBB2, ERBB3, ERCC1, ERCC2, ERCC3, ESR1, ETS1, ETV7, EXO1, EXT2, EZR, FAN1, FANCA, FANCC, FANCD2, FANCE, FANCF, FANCG, FANCI, FANCM, FAP, FAS, FBXO11, FBXW7, FGFR2, FH, FLCN, FOS, FOXO3, FSCN1, GABRR3, GALNT12, GALR1, GDPD2, GHRL, GNAS, GOLGA4, GPER1, GREM1, GSTM1, GSTP1, GSTT1, H1-3, HAS2, HIF1A, HLA-A, HLA-B, HLA-G, HMGA2, HMMR, HNF1A, HNF1B, HOXA11, HOXA13, HOXB13, HSPA8, IGF1, IGF2, IL10, IL1B, IL1RN, IL3, INS, IRF1, IRS1, ITGA5, ITGA9, ITGB1, ITGB3, JAK1, JUN, JUNB, JUND, KCNK12, KIF1B, KIT, KLF6, KRAS, KRT8, LDHA, LRRFIP2, LY6G6C, MAP3K1, MAPK14, MBL2, MCL1, MDM2, MECOM, MEN1, MET, MGMT, MLH1, MLH3, MMP14, MORC2, MORC4, MRE11, MSH2, MSH3, MSH4, MSH5, MSH6, MSR1, MST1R, MT-CYB, MTHFR, MTUS2, MUC1, MUC16, MUC2, MUC5AC, MUTYH, MYC, MYCN, MYH6, NBN, NDUFAF3, NEUROG1, NF1, NFKB1, NOTCH4, NRAS, NTHL1, NTRK1, OGG1, OPCML, ORMDL1, PACC1, PALB2, PARP1, PARP2, PAX3, PCDH12, PCNA, PDCD1, PDGFRA, PGR, PIK3CA, PLCD4, PMS1, PMS2, POLD1, POLE, POLR1H, PPARA, PPM1D, PPP2R1A, PRKDC, PRKN, PROM1, PRSS21, PRSS58, PSCA, PTCH1, PTEN, PTGS2, PTPN13, PTPRG, RAD23B, RAD50, RAD51C, RAD51D, RARA, RB1, RBP1, RECK, RECQL4, REEP5, RELA, RET, RINT1, RIOX2, RNASE1, RNASEL, RNF43, RPSA, RRAS2, RUNX1, RUNX3, S100A4, S100A6, SDHAF2, SDHB, SELENBP1, SERPINE1, SGK1, SHTN1, SLC22A5, SLC39A2, SLC60A2, SMAD4, SMAD7, SMARCB1, SMIM31, SNAI2, SOD2, SP1, SPAAR, SPP1, SQSTM1, SRA1, STAT3, STAT5A, STK11, TAF1B, TCF4, TERT, TFCP2, TGFB1, TGFBR2, TINCR, TLR4, TNFRSF19, TNFRSF1A, TOE1, TP53, TP73, TSC1, TSC2, TSHR, TSPAN31, TUG1, TWIST1, TYMS, UNC93A, VAMP8, VEGFA, VTCN1, WNT3, WRN, WT1, WWOX, XPA, XPC, XRCC1, XRCC2, XRCC3, YWHAZ, ZEB1, ZMAT1, ZNF276
Column: IJC-157-788-s004.xlsx-Indirect-Unnamed_1

Genes (17): AMH, CLDN3, COL1A2, COMT, ERBB4, FAN1, FHIT, HLA-A, HLTF, NGFR, NTRK2, OPCML, PRKDC, PTTG1, STMN1, TFCP2, ZFHX3
Column: IJC-157-788-s006.xlsx-Direct-Unnamed_0

Genes (239): ABCB6, ABTB2, ACSF2, ACVR1C, ADAMTS7, ADIG, ANAPC10, AP1M2, ARHGAP24, ARHGAP40, ARID3B, ARL4A, ASCC2, ASCC3, ASCL2, ASTN1, ATG9A, ATP9B, BAIAP2L1, BANK1, BANP, BOLL, BST1, BTNL9, C11orf87, C18orf54, C5orf63, CAVIN3, CCDC68, CCM2L, CDC16, CDH15, CDK14, CEBPD, CENPF, CEP15, CFAP206, CFAP58, CHD7, CHRNB1, CHST8, CLDND2, CLEC14A, CLK3, COL11A2, COL6A1, COX7A1, CTSF, CTTNBP2, CWF19L1, CYB5R2, CYP2J2, CYP7B1, DIO3, DNAJB9, DRC11, DYNAP, EFCAB12, EOMES, ERICH6, ERVMER34-1, ESD, ETFB, FAM120AOS, FAM184B, FAM222A, FAM47E-STBD1, FASTK, FBXO39, FDFT1, FGF11, FKBP11, FLOT1, FLRT2, FMN1, FRA10AC1, FRMD3, FUBP1, GALNT16, GALNT9, GCA, GFM1, GLIPR1L2, GNG13, GOLGA8A, GOLGA8B, GOPC, GPR180, GRPEL1, GSTO2, GTF2H4, HES5, HMGCLL1, HOXA7, HOXD11, HSD17B14, HSF4, HYI, IFI35, INSM2, IQSEC1, IRF6, ISL2, ITGA7, KCNE3, KCNIP2, KCNK5, L3MBTL4, LBX2, LETMD1, LGI1, LIAT1, LOC728392, LRFN5, LRIF1, LRRN1, LSM8, LTBP3, LUC7L, LXN, MACROD1, MAST1, MEGF10, MIS18BP1, MORF4L1, MPZL3, MTARC2, MTHFSD, MTMR3, MTO1, MYO5C, NCKAP1, NDST3, NFATC1, NID1, NKAIN3, NLGN1, NLRP1, NOX5, NPTX2, NXN, NXPH1, ORC5, PADI2, PAFAH1B3, PAH, PAOX, PAPOLA, PCDHA11, PDE4A, PEG10, PGLYRP1, PGLYRP3, PLEC, PLEKHA4, PLK5, PNKD, PRAC1, PREX2, PRR11, PRR16, PTPRF, PXMP4, RAB26, RAB27B, RAB38, RAP1GAP2, RASEF, RASSF6, RECQL5, RFX6, RGMA, RHOJ, RNF166, RNF207, RNLS, RPH3A, RXRB, SCAND3, SCARA5, SCRG1, SDR42E1, SEPTIN14, SESTD1, SGCE, SIAH3, SIM1, SLC11A2, SLC44A2, SLC46A2, SLC4A7, SLITRK1, SMG8, SMIM5, SORCS2, SORD, SPAG4, SPART, SPEG, STAC, STARD13, SVIL, SZT2, TBX1, TEKT1, TFAP2C, TGFBI, TGIF1, THAP5, THNSL2, TM4SF5, TMBIM1, TMBIM4, TMEM126A, TMF1, TMT1B, TMUB1, TNFRSF18, TNRC6C, TRIM58, TRIOBP, TSPO, UBE2T, UBE3D, UGGT2, VAC14, VMO1, VPS26C, VSTM5, WNK4, XAF1, ZBED8, ZFP37, ZFPM2, ZNF215, ZNF44, ZNF563, ZNF784, ZSCAN5A
Column: IJC-157-788-s006.xlsx-Indirect-Unnamed_0

Genes (211): ACTR3, ADAMTS8, AFAP1, AIMP2, AKT1, ALK, AOPEP, APC, AREL1, ARID1A, ARNT, ATM, AXIN1, AXIN2, BARD1, BLM, BMPR1A, BRAF, BRCA1, BRCA2, BRIP1, BUB1B, C11orf65, CASP1, CBS, CCND1, CD24, CD274, CD59, CD8A, CDH1, CDH13, CDK4, CDKN1A, CDKN1B, CDKN2A, CDKN2B, CDX2, CEACAM1, CEACAM3, CEACAM5, CFLAR, CHEK2, CTLA4, CTNNB1, CTSB, CTSL, CYP17A1, CYP1A1, DDIT3, DICER1, DNMT3B, DPP4, E2F1, E2F2, EGFR, EIF2B2, EIF5A, ELAC2, ELAVL1, EPCAM, EPHX1, EPM2AIP1, ERBB2, ERBB3, ESR1, EXT2, FAN1, FANCA, FANCC, FANCD2, FANCD2OS, FANCE, FANCG, FANCM, FBXO11, FH, GALNT12, GDPD2, GOLGA4, GREM1, GSTM1, GSTP1, GSTT1, HIF1A, HLA-A, HLA-B, HLA-G, HLTF, HMGB1, HMMR, HNF1A, HOXA11, HOXA13, HOXB13, HP, IGF1, IGF2, IL1B, IL6, IRS1, ITGA9, ITGB1, KCNK12, KIT, KRAS, LCP1, LRRFIP2, LY6G6C, MAP3K1, MAPK14, MAPK8, MAX, MCL1, MDM2, MET, MGMT, MLH1, MLH3, MORC4, MRE11, MSH2, MSH3, MSH6, MSR1, MTHFR, MUC1, MUC16, MUC2, MUTYH, MYC, MYH6, NBN, NDUFAF3, NEUROG1, NF1, NFKB1, NGFR, NRAS, NTRK1, OGG1, OPCML, PALB2, PARP1, PARP2, PCDH12, PDGFRA, PGR, PIK3CA, PLAU, PMS1, PMS2, POLD1, POLE, POLR1H, PPARA, PPM1D, PRKDC, PRKN, PROM1, PRSS21, PRSS58, PTCH1, PTEN, PTK2, PTPN13, PTPRG, RAD23B, RAD51C, RAD51D, RB1, RECQL4, REEP5, RET, RINT1, RNASEL, RNF43, RPSA, SDHB, SERPINA1, SERPINE1, SGK1, SLC22A5, SLC60A2, SMAD4, SMARCB1, SMIM31, SPAAR, SQSTM1, STAT3, STAT5A, STK11, STMN1, TFCP2, TGFBR2, TGIF2-RAB5IF, TP53, TP73, TSC2, TSPAN31, TUG1, UNC93A, VIM, WRN, WT1, WWOX, XPA, XRCC1, XRCC3, ZEB1, ZNF276
Column: IJC-157-788-s006.xlsx-Indirect-Unnamed_1

Genes (44): ARHGAP24, ASCC2, ASCL2, ASTN1, CAVIN3, CDK14, CEP15, CHRNB1, CLEC14A, CYP7B1, ERBB4, ERVMER34-1, FAM184B, FAN1, FBXO39, FGF11, FLRT2, GALNT16, GLIPR1L2, HOXA7, HOXD11, HSF4, L3MBTL4, LBX2, MTARC2, MTMR3, NID1, NXPH1, OPCML, PRAC1, PREX2, PRR16, RFX6, RHOJ, SCAND3, SIM1, STARD13, TFAP2C, TRIM58, TRIOBP, VMO1, WNK4, XAF1, ZFPM2
Column: IJC-157-788-s005.xlsx-Input-Unnamed_0

Genes (41): ARHGAP24, ASCC2, ASCL2, ASTN1, CAVIN3, CDK14, CEP15, CHRNB1, CLEC14A, CYP7B1, ERVMER34-1, FAM184B, FBXO39, FGF11, FLRT2, GALNT16, GLIPR1L2, HOXA7, HOXD11, HSF4, L3MBTL4, LBX2, MTARC2, MTMR3, NID1, NXPH1, PRAC1, PREX2, PRR16, RFX6, RHOJ, SCAND3, SIM1, STARD13, TFAP2C, TRIM58, TRIOBP, VMO1, WNK4, XAF1, ZFPM2
Column: IJC-157-788-s005.xlsx-Indirect-Unnamed_0

Genes (85): AKT1, AOPEP, APC, ARNT, ATM, AXIN1, AXIN2, BARD1, BMPR1A, BRAF, BRCA1, BRCA2, BRIP1, CD274, CDH1, CDK4, CDKN2A, CFLAR, CHEK2, CTNNB1, CYP17A1, CYP1A1, DICER1, E2F2, EGFR, EPCAM, EPM2AIP1, ERBB2, ESR1, FAN1, FANCE, FANCM, FBXO11, GALNT12, GSTT1, HIF1A, HLA-A, HLA-B, HLA-G, HMMR, HNF1A, HOXA11, HOXB13, IGF2, KRAS, LRRFIP2, MAP3K1, MDM2, MLH1, MRE11, MSH2, MSH3, MSH6, MSR1, MUC16, MUC2, MYC, NBN, NFKB1, OPCML, PALB2, PIK3CA, PMS1, PMS2, POLR1H, PPARA, PRKDC, PTEN, PTPRG, RAD51C, RAD51D, RB1, RECQL4, RET, RNASEL, SGK1, SLC22A5, SMAD4, SMARCB1, STK11, TGFBR2, TP53, TSPAN31, XPA, XRCC1
Column: IJC-157-788-s005.xlsx-Indirect-Unnamed_1

Paper: PMC12178102 (part 4 of 4)
